Paper: PMC2845877
Gene lists read by software from the paper's tables and supplementary files (Rummagene). Names were converted to human gene symbols, whatever the organism studied; row order is not kept.

Column: NIHMS27833-supplement-3.xls-Sheet1-Unnamed_4
Caption: association in our sample (see Supplementary note for full discussion). These are summarized in **Supplementary Table 5**
Genes (49): ADAM12, AGBL4, ATP8A1, ATXN1, CD33, CD86, CSF1, CTNND2, CTSS, CUBN, CWC15, DISC1, ELAVL4, GAB2, GALNT17, GALP, GBP2, GOLM1, KCNH7, KCNMA1, KCTD12, LMNA, LRAT, LSM14A, MTHFD1L, MYH13, NOS2, NPAS2, NPFFR2, PCDH11X, PCED1B, PCK1, PCMTD1, PDE9A, PDLIM5, PGBD1, PPP1R11, SCN2A, SORCS2, SORCS3, SORL1, THEM5, TNK1, TRIM15, UBD, WWC1, ZNF155, ZNF224, ZNF225
